Paper: PMC11431775
Source: Rummagene, which extracts columns of genes from supplementary tables. Genes are given as human symbols even where the study used another organism, and not in the table's order.

Column: genes-15-01154.nxml-Table_1-Gene_Name
Genes (31): GC LGSN TMEM65 MLLT1 NF1 MUCL3 MLANA MYH2 SRRM2 LRP4 ODAD4 KRT17 KIAA1217 PSMD1 CIRSR FLACC1 TICRR ERICH1 OMA1 KRT14 ASIC1 KRT18 PLCB1 LSM14B CERS6 GPR68 OBSCN PRR11 SHC1 MOV10L1 GDF5
